Paper: PMC9979440
Gene lists read by software from the paper's tables and supplementary files (Rummagene). Names were converted to human gene symbols, whatever the organism studied; row order is not kept.

Column: 12943_2023_Article_1751.nxml--B7_family_ligands
Caption: consists of structurally related cell-surface protein ligands that bind to receptors on lymphocytes [7]. B7.**1**  B7 family proteins and their binding partnersB7-1B7-2B7-DCB7-H1B7-H2B7-H3B7-H4B7-H5B7-H6B7-H7
Genes (8): CD276, CD80, CD86, HHLA2, ICOSLG, NCR3LG1, PDCD1LG2, VTCN1
